Paper: PMC12595593
Gene lists read by software from the paper's tables and supplementary files (Rummagene). Names were converted to human gene symbols, whatever the organism studied; row order is not kept.

Column: iovs-66-14-7_s001.docx-1-Gene_Name
Genes (8): PPP2R1B, NOS2, IGFBPL1, MET, SLC18A3, DRGX, CHAT, CALU
